Paper: PMC9767870 (part 3 of 3)
Source: Rummagene, which extracts columns of genes from supplementary tables. Genes are given as human symbols even where the study used another organism, and not in the table's order.

Column: 43018_2022_475_MOESM2_ESM.xlsx-Table_12-Ligand
Caption: we profiled paired specimens from the primary untreated tumor and matched first recurrence (Fig. **1**)  Supplementary Tables 1–12
Genes (57): OSM, IL1A, NGF, FGF8, TGFB3, NTF3, ANGPTL4, LTA, TNFSF13B, CSF1, WNT2B, BTLA, FGF5, WNT3A, MIF, FGF2, PDGFA, TNFSF10, TGFB2, PDGFB, C3, SPP1, CXCL12, BMP7, IL4, IL34, TGFB1, PDGFC, CCL4, IL2, FGF3, EPO, FGF7, BMP4, CCL5, CX3CL1, CSF3, FGF9, IL13, CCL3, INHBA, FGF6, IL6, IL1B, IL15, IGF1, HGF, FGF1, BDNF, FGF4, LIF, IL7, TNFSF14, CD40LG, EGF, BMP2, FGF10

Column: 43018_2022_475_MOESM2_ESM.xlsx-Table_12-Receptor
Caption: we profiled paired specimens from the primary untreated tumor and matched first recurrence (Fig. **1**)  Supplementary Tables 1–12
Genes (69): IL4R, BMPR1B, IL7R, CD44, LIFR, FGFR4, CCR3, TGFBR1, TNFRSF1A, FGFR3, IL2RB, CSF1R, FZD3, ITGA5, ITGB2, TNFRSF13C, NTRK1, ITGA6, IL2RG, IL6ST, IL13RA1, EPOR, LTBR, ITGA9, TNFRSF1B, CSF3R, IL15RA, CXCR2, ITGAX, C3AR1, ACVR2A, FGFR1, NTRK2, PDGFRB, ITGB1, ITGA8, EGFR, IL1R2, IGF1R, ACVR1B, IL6R, CXCR4, ITGA4, IL1R1, CDH11, ITGAM, CD74, TNFRSF10B, CR2, IL1RAP, CDH5, PDGFRA, IL13RA2, FZD8, LRP5, CX3CR1, TNFRSF17, LRP6, ITGB4, ITGAV, LTB, TGFBR2, TNFRSF14, NGFR, FGFR2, CCR1, CCR5, ERBB2, MET
